Gene lists read by software from the paper's tables and supplementary files (Rummagene). Names were converted to human gene symbols, whatever the organism studied; row order is not kept.

Genes (12): CCL1, CCL13, CCL14, CCL17, CCL18, CCL19, CCL2, CCL20, CCL21, CCL5, CCL7, CCL8
Column: 97-2070.nxml--CC_chemokines
Caption: An elegant study by Förster et al. (**1**)  Chemokines and Other Protein Agonists Tested for Activity on Cells Expressing BLR1/CXCR5*RANTESMCP-1MCP-2MCP-3MCP-4EotaxinEotaxin-2MIP-1αMIP-1βI-309HCC-1HCC-2TARCLARCDC-CK1CKβ8ELCSLCMDC

Paper: PMC2212150
